Source: Rummagene, which extracts columns of genes from supplementary tables. Genes are given as human symbols even where the study used another organism, and not in the table's order.

Genes (21): ATM BAP1 BRCA1 BRCA2 BUB1B DDX41 ERCC2 FANCF FANCL FANCM MLH1 MRE11 MUTYH POT1 RECQL4 SBDS SDHA TP53 WT1 XPA XPC
Column: mmc2.xlsx-Table_S1-Unnamed_4
Caption: and drug response information are also presented. This data resource is available (Tables 1, **S1**)  Table S1. Occurrence of germline P and LP variants in the NCI mesothelioma cohort, related to Figure 1

Genes (8): E2F1 MYC NFKB1 RELA SP1 TFAP2A TP53 YBX1
Column: mmc6.xlsx-h_TFenrich-Unnamed_1
Caption: genes the “mesothelioma prognostic signature” gene set, and it was used for further analysis (**Table S5**)  Table S5. Mesothelioma prognostic gene set, related to Figures 2 and 3(A) Genes in mesothelioma prognostic signature. These are 48 genes whose increased expression is associated with decreased survival (FDR <0.1). Using Cox regression after controlling for age, gender, and site of disease. (B) Genes whose increased expression is associated with increased survival (FDR <0.1). Using Cox regression after controlling for age, gender, and site of disease. (C) GO enrichment analysis on mesothelioma prognostic signature genes. Using GOrilla tool on 'Process' ontology. (D) Risk scores for NCI mesothelioma dataset using median gene expression of mesothelioma prognostic signature. (E) Genes whose increased expression is associated with decreased survival (FDR <0.1). Using Cox regression after controlling for age, sex, and site of disease. (F) GO enrichment analysis on overlapping genes. Using GOrilla tool on 'Process' ontology. (G) PPI network (clique 1) protein complex enrichment analysis. https://mips.helmholtz-muenchen.de/corum/#download. 03.09.2018 Corum 3.0 current release. (H) Transcription factor regulating genes whose increased expression is associated with decreased survival (FDR <0.1, mesothelioma gene signature). We used TRRUST version 2 website for this analysis. (I) Essentiality values for 7 pleural mesothelioma cell lines (CRISPR-Cas9 gene knockout data from Doench et al., 2016; Meyers et al., 2017) and also median essentiality. Data is shown for 44 out of the 48 genes in the mesothelioma prognostic signature

Paper: PMC9975319
